Paper: PMC9720400
Gene lists read by software from the paper's tables and supplementary files (Rummagene). Names were converted to human gene symbols, whatever the organism studied; row order is not kept.

Column: Table_2.xlsx-Sheet1-gene
Caption: All marker genes of each cell  Click here for additional data file
Genes (2247): PLTP, PTMS, CDH13, SAMHD1, ANXA1, CHN1, SPP1, PROK2, DSG2, ATG3, NOTCH4, LYL1, LDHA, OCIAD2, ATP5MG, NCOA7, CLK1, DNAJB6, SPECC1, KLF5, NFKBIA, VWA1, TRIO, MYD88, SLC44A1, CDKN1A, PLCG2, RHOH, MT-ND1, TOP2A, CD93, ARGLU1, ITGAE, MME, SIRAL2, CMTM2, KIAA1217, PGC, TMBIM1, CLU, RAB30, HDGF, EIF5B, CD247, TUBB4B, AREG, RNASET2, DGKD, ADAM15, ITPR2, CHD4, CHD1, RALGPS2, ANGPT1, UBE2R2, COX7C, MYH10, HDGFL3, PREX1, ADGRL4, SERPINB9, SEC11C, BEST1, PDE4B, ID1, HDLBP, CBR1, FCGR3A, PSMA7, SLAMF7, CPA3, SOD1, SELL, PDLIM5, NEU1, ATP6V1F, CD22, ALOX5, RPS15, PDIA3, NFASC, PDE7A, HMGN2, CXCR1, EPS8, MCTP1, WSB1, SIRPA, LSM7, EMCN, BTF3, IRF8, PTMA, LAPTM4A, COMMD6, YPEL5, MPEG1, DOCK6, ADCY3, MNDA, CSRP2, FOXP1, ABHD5, FBLN1, TNFAIP6, GPRIN3, FPR3, ID4, SLC2A3, ICOS, CRTAP, TLR4, SLA, CTTN, KRT8, AKR1A1, DLL4, ISG15, RBPJ, IGFBP3, HCAR3, FGD5, SULF1, RASIP1, PTPRG, SLC15A3, SPAG9, ZFP36L1, LILRB3, CD44, SEMA4D, FUT9, LCP2, AXL, FAM167B, HEXIM1, PLOD2, FZD4, PHF20L1, GPRC5A, PLAT, NPM1, NES, LEPROTL1, ACSL1, CRYAB, IL1RN, CD34, TNFAIP1, ALDH3A1, TSEN34, BIRC3, CYRIB, DOCK4, CNN3, BPIFB1, SPOCK1, RAN, KCNJ8, PRF1, TSPAN1, RASSF3, CCL4L2, PLS1, CD59, GADD45B, ANKRD36C, RPL27, ENTPD1, HAPSTR1, PREX2, HAS2, RHOJ, MFGE8, FN1, TMT1A, PEBP1, FNDC1, APP, PTPRK, TTC3, PTPN14, LDHB, ICAM1, SGCB, ZC3HAV1, RETN, TMPO, ITGA5, CREB5, TNFRSF13C, CYP3A5, SEMA4A, AP1S2, AQP9, IDI1, MBP, VCL, MAGI1, COL5A3, ITGB2, CRIP1, CAPG, MAP1B, CADPS, IFITM2, DSTN, MPP1, DDIT4, C1R, CYLD, ETV3, SOCS3, RNF13, GCH1, ETS1, ADM, CXCL9, VCAN, ARLN, RPL41, HECA, SERBP1, C12orf57, WLS, RAC2, TLE4, GABARAPL2, RPL36A, SLC40A1, CNKSR3, CD46, TSC22D3, DUSP10, TST, PSCA, WFDC1, TREM2, PDE3A, DSP, TOMM20, TBX2, ARRB2, TGFBR3, DDX5, ACTG2, APOBEC3A, CFI, HSPA1B, VIM, STAB1, CDC42EP5, PI15, C19orf33, HEXB, ARL5B, ATP5MC2, NR2F1, CAPZA1, AQP1, TRIM38, ELK3, DUSP6, NFAT5, MGST3, DDX24, ESRP1, LY6E, MT-ND2, IFNG, C3AR1, EIF1, NOP10, FSTL1, SLC25A37, PDPN, WDFY3, EIF2S2, MED13L, ATP1B1, FAP, ZEB2, CCL4, SQSTM1, SCD, ANGPTL2, ECM2, GALNT7, NR4A1, HLA-DRB5, GNS, RPL32, RPS4Y1, CLCN3, NAMPT, FRZB, S1PR1, CCN4, TSC22D2, ATP5MC3, COL5A1, SLC7A7, LILRB2, RPSA, GPC6, ARL14, SORL1, MS4A6A, SAMSN1, BOD1L1, RAB27A, CCN1, CCN2, PHACTR1, SACK1H, CPD, ANPEP, KATNBL1, ADIRF, GSTP1, PRP4K, HNRNPR, CDH6, DMD, SOD3, KIRREL1, RAC1, ZNF683, SEMA6A, COL6A3, OSTF1, GGT5, BHLHE40, ATP5F1B, CXCL2, LY96, BAZ2B, ITGA3, FTL, ANTXR1, ACTB, TNFRSF1B, PRKCB, HMGB1, RPS5, RPL7A, IKZF3, TSPYL2, LAT, TFEC, DOK3, MICALL2, NFKBIZ, EIF4A2, MBOAT7, HINT1, IL32, LMNA, MICAL2, LMO2, EEF1A1, SMOC2, GZMK, LMOD1, NPL, S100A10, SASH1, RAB21, CRIP2, VSIR, DYNLL1, P4HB, LMO7, SDCBP2, DAAM2, FSCN1, ATXN1, SULF2, SPRY1, MAP3K8, ABRACL, RICTOR, ANKRD12, CPQ, SELP, MPRIP, LIF, GKN1, SH3BGRL2, REG4, MECOM, ADGRE2, COX4I1, CKAP4, PPA1, HSD17B12, ISG20, HPGD, DIPK2B, LEF1, RUNX3, HES4, RPS4X, GKN2, INSIG1, STK38L, OSBPL8, HLA-DRA, TUBA1B, SEC22B, CCDC88A, C1orf162, RGS1, PLAUR, LYZ, MBNL1, EGLN1, NEURL1B, WAS, CCR1, ACP2, KTN1, SRSF10, SPARC, SSTR2, CLEC7A, TKT, CD63, HSD17B11, EMP1, IL1R2, CD3D, SAT1, ARHGAP29, MT-ATP8, CR1, M6PR, CCL13, S100P, BCL2A1, EVI2A, MLPH, NEXN, PLEKHA1, CLEC12A, CALD1, NAPRT, SPNS2, GSN, ZYX, EHD1, CD68, EDIL3, STC1, DDR1, STK17A, FBN1, CELF2, S100A14, RTN4, RGS3, MTDH, CXCL17, PLA2G7, MMP25, AKR1C3, ATF3, H2AJ, COX6C, POU2F2, ATP13A3, EVA1B, SERPINA1, PDCD4, MAP3K20, UACA, GFUS, RBM25, IL4I1, SGPL1, RPS7, CHP1, DYNC1I2, CFH, CENPU, RPL17, CDH1, MUC6, CRYBG3, EID1, EIF3G, NBL1, ANXA2, TENT5C, ST8SIA4, SMAD1, RPL38, PPIB, BICC1, HNRNPH1, GALNT6, TESC, PHGR1, CANX, GJA4, GLS, CD69, ARHGAP24, CCL3L1, LSAMP, EIF3J, LSP1, TCOF1, TPM1, PTGS2, CD109, AGR2, PTPRF, RCAN1, SLC38A1, RPS6KA2, PLIN2, SNU13, PPP1R12B, PLN, H3-3A, RPLP1, RNASE6, NRP1, TUBB, ITGA2, ARHGEF17, TMSB4X, GARRE1, TESPA1, HLA-E, HSPA8, PPFIBP1, FCER1G, NCKAP1, CD53, PTPRJ, CCL20, F2R, ADRB2, MITF, IFI16, SLC45A3, SLFN5, GAA, ALB, LGALS1, TMEM176B, SLC16A3, LGALS3, PGA4, RASSF2, TLR2, MT1X, SCP2, FMNL1, TSPO, MALT1, KDM6B, SPTBN1, NBN, RPS6KA5, STK17B, DNAJB1, RPL36AL, SELENOP, POLR1F, C9orf72, PNN, KCNMA1, UTRN, PTPN7, PSMB9, SPRED1, MRC1, DOCK8, RAMP2, SGIP1, CASS4, TGFBI, CORO1C, TFF3, ADAM28, WDR74, HSPA6, PDGFRA, LYST, ARHGAP1, PODXL, HCLS1, HCAR2, COL1A1, PGK1, NIBAN1, NOP53, MARCO, ITGAM, CMBL, CDKN1B, PICALM, PKP3, AVPR1A, PFDN5, ARHGAP23, MMRN2, MYO1F, ARL8B, GRB2, PPP1R18, GREM1, TLR1, PLPP3, SFRP2, HSP90AB1, COL7A1, CD74, LAMA5, CYTH4, HERPUD1, F2RL3, DAB2, MXD1, C11orf96, SLC11A1, KDELR2, CRISPLD2, HLA-DMA, GRB10, NMT1, YBX1, GJB2, TSHZ2, RAB11FIP1, ADGRF5, RARRES2, PDZK1IP1, CD24, IKZF1, CD14, PDGFRB, LAMC2, CARHSP1, RAPGEF5, ZEB1, ITPRIPL2, FXYD5, PRPF38B, CTSD, KDR, HDC, HLA-C, VWF, ALDH2, RPS29, TSPAN8, CLEC5A, CLNK, SPARCL1, PDE1A, RNF19A, IL2RB, MSMB, RAB27B, TNFRSF1A, PDIA6, LAMB1, NUMB, HLA-DPA1, MAP2K3, FLOT2, OAF, RSRP1, EGFL6, MYADM, S100A16, POF1B, CNOT6L, RPS16, ATP8B1, EZR, RBMX, MYL9, EMILIN2, GOLGA4, RPL31, ACAP1, SPON1, PTGES3, FCGR2A, MYO6, FILIP1L, RPLP0, NDEL1, CCL11, BAZ1B, PRKG1, PIK3R1, NOTCH3, ACTN1, EGR1, ENO1, HSPA1A, RXRA, ZSWIM6, RPL4, KLF4, PRDM1, LCP1, FYB1, CRTAM, ANGPT2, TPSB2, PLXNC1, PPIA, CLDN5, PELI1, GALNT3, DAZAP2, RASSF4, FOXO3, MALL, PKM, HSPE1, F13A1, FBP1, TNRC6B, NACA, PRDM2, HLA-B, LIFR, STX11, PLVAP, C2, DDAH1, TUT7, DDX18, LGALS9, LPAR6, FAM3B, CHD2, PDLIM1, NHERF2, FAM241A, SCPEP1, MAP3K7CL, XPO6, PLXDC2, LRG1, CCL2, APBB1IP, PRKCH, RBMS3, CTTNBP2NL, KRT7, CA9, LAP3, PPP1R10, CD163, HOPX, GATA6, GCNT1, MYOF, CTSC, SRPX2, GATA2, GALC, GMFG, NUPR1, GJC1, VEGFA, RPL3, UGCG, SOX18, RPL37A, CYSTM1, RGCC, GAS1, P2RY14, HYCC2, RPS17, CD84, LBR, S100A13, ACVRL1, TIMP2, SSH2, USP15, PFN1, ANXA5, ARHGEF12, MZT2B, LAIR1, WARS1, PCDH7, HTRA1, SLC7A8, LEPROT, RPL39, RPL30, PTK7, NAV1, TFRC, RNF213, SNTB2, NASP, GPI, COL6A1, UBA52, ITGAV, TYMP, CCND1, FGR, SHANK3, IGFBP6, BNC2, DENND10, IVNS1ABP, MCAM, NID1, DGKH, RPL23A, ATP5F1A, AKAP9, RAB13, RARRES1, CYTIP, VSIG2, SPIB, EHD4, LGALS4, PDLIM7, IRAK3, EGR3, FUCA1, PPP1R15A, SMTN, C1QB, BMPR2, TM4SF1, PERP, PDGFA, RPS19, ACSL4, CXCR5, LIPH, RGS16, CXCL16, BTG2, NFE2L2, C3, C1QBP, NDUFB2, ZNF267, ZFHX3, SIGLEC1, PLAU, GCA, IL6R, CD151, ADCY4, ITGBL1, YWHAH, SYTL3, CERCAM, STARD10, COX7A1, INF2, PTPRC, TALDO1, PARP14, FERMT2, KCNE4, C1orf54, ARID5B, RPS20, CPE, CNN1, FAM114A1, LTA4H, B4GALT5, EIF3A, FCN1, AEBP1, JUP, CKB, HSPB8, APOBEC3G, HSPH1, MT-ND4L, MSL1, GJA1, MXRA5, RPS8, NTRK1, BCAM, RUNX1, NSA2, ADGRG3, SLC6A6, ELAPOR1, RPL23, DKK3, VPS37B, VMP1, SEMA3F, ACTG1, RPL15, PDIA4, MFSD1, ATP6V1B2, JUN, GZMA, MMP2, LAPTM5, RPS24, SERPINB5, FOXQ1, CAV2, SNRPD2, SOX17, LBH, CTNNBL1, SERPINE2, DYSF, MS4A4A, COL10A1, CCL8, PAPSS2, ADAMTS12, IGF2R, HIGD1B, COBLL1, IL18, SYTL2, CD6, ANKRD44, GNG11, PARP1, VPS13C, GBP2, RBPMS, PABPC4, NNMT, CREG1, IPMK, JAG1, SLCO3A1, MT-ND4, MDK, MT-ND3, HCST, CST3, ADAMTS6, IER2, RASEF, SHROOM4, ARHGEF6, CD2, KYNU, ADAM12, IRF1, DOCK9, EEF1B2, MMP9, PRDX6, SNX10, PNP, NPDC1, GSTO1, APOE, RPL35A, PECAM1, LAMP2, CYC1, EIF4B, DOCK2, MUC13, FCGRT, OSM, SELENOW, MYCBP2, ADAMDEC1, FGF7, CCND2, DST, TAF1D, LEO1, SERPINB1, SORBS2, ADAMTS9, EPB41L3, INAFM1, CSTB, RPL22, SLC28A2, PCDH17, ARSD, METRNL, BMP1, FLOT1, CSF1R, THSD7A, FGD4, TNFSF10, MUC5B, RASSF8, KCTD12, NSMAF, H4C3, RBM3, RPL13, ADAMTS5, OLFML3, SLIT3, ARL4C, PTP4A3, RPL12, CEBPB, GMDS, CCDC50, RHOG, LRP1, APRT, ROBO1, SKIL, PPIC, CHST15, NQO1, MGAT1, SGK1, GRAP2, TMC5, ZNF503, IFRD1, NBEAL1, MZB1, FILIP1, EMILIN1, GNLY, CMKLR1, ST14, HEG1, C1QTNF1, ELF3, SPTAN1, ATP5F1D, CD36, SEC14L1, PSME2, IFNGR1, PLXND1, RHOBTB3, MT1G, GNPTAB, ERGIC1, SRSF11, DLC1, ZG16B, MMP12, UQCRQ, CASP1, SOD2, SOX7, KIF13A, PNPLA8, ADAMTS2, ASAH1, GPR171, NAP1L4, PEAK1, TOMM7, FPR1, YPEL3, CDH11, PHLDA1, PLXNB2, RND3, IL13RA1, CPPED1, SPN, PLAAT4, AHR, SELE, BACE2, NKG7, SPRY4, ADGRL2, OTULIN, ABCC4, YAP1, MYLK, CLDN4, MT-CYB, STXBP6, PPP2R5C, SLC18A2, FAM107B, STK4, RAI14, TYROBP, DACT1, PLEKHG1, RPS25, BEX4, GABRP, RACK1, SH3PXD2A, CXCR4, LGMN, ANXA4, TPM2, SLA2, COL16A1, TXNDC17, TCF7L2, TMPRSS2, WWTR1, RPL19, PCBP1, RPL28, RPS21, TXNIP, UQCRB, GCSAML, PLCB1, SERPING1, ISLR, NR3C1, GNAI2, ADAP2, MEIS2, ACTA2, SLC31A2, NPC2, CAMK1D, RPS14, RTN3, PRDX1, UBE2W, GBP4, RTL8C, CDC42SE1, GUCY1B1, FKBP1A, UBE2B, CAMK2N1, GBP5, TGM2, MT-CO2, LUC7L3, INTS6, DUSP1, TUBA1A, NFIC, TAGAP, RSPO3, CST7, DUSP23, THBS2, LRRC32, RASA4, CDC42EP1, SOX9, PHLDA2, SLC5A3, RPS10, IL6ST, HEYL, RPL35, CD55, RPL22L1, LCN2, RNF144B, NR2F2, STEAP4, GSTA1, SLC39A8, SMIM24, NCF2, SLAMF8, HSPG2, POSTN, CD7, KCNMB1, EDNRA, LAMP1, LST1, SHROOM3, XCL2, OLFML2B, SELENOK, PRSS3, SUSD6, GPNMB, ZDHHC18, POU2AF1, SNRPG, EVI2B, CSTA, LMCD1, ASS1, ANXA10, TEAD1, DEK, HMGCS2, ROBO4, TNFSF13B, CD82, P4HA1, DCN, FLNA, DSE, TINAGL1, SDS, PDE5A, RPL36, MS4A2, ID2, CXCL1, FARP1, CMTM6, GEM, APLNR, TLE5, FZD1, HLA-DRB1, COL5A2, C1QA, HMGB2, RRAS, PALLD, ELL2, FCGR3B, FGFR1, LUM, TCIM, FGL2, CD9, RDX, FCGBP, B2M, NFIB, CEP170, RRAD, VGLL3, RPS26, FLNB, S1PR3, COTL1, NUCLEOLIN, MUC4, CDKN2D, SLCO2A1, TRPC6, ARHGEF40, TPSD1, VDAC1, NTN4, TLE3, RHEX, RASAL2, UBE2D1, SON, QKI, RPS23, CD200, CD52, ALCAM, ATOX1, CYBA, KLK10, HLA-DMB, PPP1R15B, SORT1, LPP, KCNH2, INHBA, TIE1, PLCE1, CTSB, CD248, PARK7, DPYSL2, CYBB, TPP1, PTGS1, MYL6, PCSK7, PRSS23, TTYH3, TMSB10, BDP1, VSIG1, NAP1L1, HNMT, LZTS1, CBLB, R3HDM4, THY1, CREB3L1, CDK15, NOP56, EBF1, MACF1, PCM1, GRINA, GPR65, MGST1, PNISR, PLSCR1, RSAD2, CLDN7, ST6GAL1, NAF1, SDC3, MYH9, ARFGAP3, ITGAX, HCK, ITGA7, FXYD3, CA2, HLA-DPB1, AKAP1, ADGRE5, LAG3, EML4, TRIB1, SRSF2, PKP4, PLXDC1, TMEM158, COL12A1, MS4A1, SRGN, IFNAR1, CLEC2B, MERTK, SHC1, TMEM71, RPS12, CTSK, P2RY6, RPS27, JAML, ITM2B, IDS, SLC6A14, CEMIP2, CSRP1, COXFA4, CREBRF, AKAP12, BCAS1, HLA-DQB1, GNAI3, MEF2C, FAM13C, TGFBR1, SPOCK2, KLRC2, BCL6, RPL27A, SWAP70, PEA15, HSPB1, BNIP3L, ASAP1, ROCK2, REL, KRT18, CMPK1, KLHL23, CPEB4, HLA-DQA2, ICAM3, PDGFC, CCL5, S100A11, ASPN, S100A8, TNS1, CCR7, LY9, RPS11, SYNE2, RPL14, UQCRH, ENAH, CCDC85B, COL6A2, SELENOM, MEGF9, IL1A, DYNC1H1, LCK, HEY2, GCNT3, ZBTB38, CYB5R4, PCOLCE, MAST4, SH2D1A, SARAF, ACKR1, ERG, EIF3F, MX2, LHFPL6, ITGA1, ENC1, MMP1, CEACAM6, ID3, CTSS, RPL10, ATP6V0A2, B3GNT5, VAMP8, GPCPD1, ZBTB7A, NR4A3, DDX3X, TACSTD2, CLEC11A, DDX3Y, PTTG1IP, SOSTDC1, CALCRL, H1-10, ANP32B, DDR2, SPINT2, ATP6V0B, PDGFB, FNIP2, IGFBP4, DBI, RPL24, RPS13, LIMA1, HNRNPAB, H3-3B, PDZD8, BCL11A, HECW2, HEXA, SSR4, SPHK1, TNC, MFAP5, ARIH1, CARD16, HGF, SERPINF1, BST2, FCGR1A, MMP7, TPBG, ENG, STMN1, ELF1, VWA5A, MAGED1, STAT1, MAP4, NDUFS5, SFRP4, GUCY1A1, MAP7D3, PSD3, CD81, H2AX, RASSF6, SYNM, SMAP2, UBB, AOPEP, DIO2, SRP14, IQGAP1, TSPAN3, KCNJ15, TAP1, SCARB2, DOCK5, RGS5, EIF5A, PRNP, APOL1, PAPPA, EIF3H, PKIG, NCOR2, FKBP10, PPT1, PON2, PLD3, DERL3, PAX5, ANKRD28, LILRB4, SEC61G, RBMS1, ARPC5, PXDN, RCN1, CD8A, IL33, TIGIT, SNRPF, COL4A1, MSR1, DCUN1D3, SNRNP70, EPHA2, VCAM1, CYP4F3, ARHGAP42, CTSA, EVL, RGS18, TENT5A, GLIPR1, BANK1, SH3BGRL3, SRRM1, IL7R, NADK, FYN, ERBB2, ITGB4, CD3G, LOX, HSP90AA1, ACTR2, GNG12, COL8A1, HMOX1, SYNPO, FAU, G0S2, KLRD1, SHE, GPX2, FFAR2, PGF, IGFBP7, MT-ATP6, JCHAIN, TOB2, DNAJB4, AKR7A3, SOAT1, MLEC, MT1F, UBE2D3, CLMP, N4BP1, PTEN, TMPRSS4, ZNF385D, ZBTB20, RPL21, NOP58, OAZ2, DCBLD1, LILRB5, PDE4D, TNIP3, WNT5A, PABPC1, RPL10A, NCOA4, PRCP, BMP2K, UPP1, RPS6, PLEKHO1, SMIM22, PIK3IP1, CD28, CEBPD, LAMA4, ESAM, TCEAL9, TJP1, APOBEC3C, TIMP3, SLCO2B1, KLF2, FAM133B, RCAN2, SPON2, PLPP1, IL18R1, CRIM1, CAVIN3, MYH11, STX3, C1S, CCPG1, CYRIA, PLEK, STEAP1, TAGLN, CDC42EP3, CHMP1B, CD48, GNG2, HAVCR2, CHPF, CCT3, UNC5B, CAPZA2, TMEM176A, KANK2, JAM2, HMGA1, IGFBP2, WNT2, FNDC3B, ECHDC1, S100A12, GUCY1A2, ALDH1A1, CTSZ, MYO1B, HSP90B1, RALB, NINJ1, MMRN1, KIT, NKTR, CD300E, REP15, CALM1, PRSS8, BACH1, EFNB2, COL15A1, FRMD4A, CTSH, FPR2, IFITM3, COL4A2, CXADR, MCEMP1, ARHGDIB, SLC7A11, KRT19, RAB32, GM2A, MRTFB, CHML, LDLRAD4, MRGPRF, EFEMP1, YPEL2, EGFL7, CD96, HNRNPM, CALR, HNRNPDL, EHF, WTAP, TFF1, LAMC1, RGS13, PBX1, DHX36, MYL12B, CITED2, MT-CO3, TGFBR2, OLFML2A, PPDPF, LTC4S, GNL3, MMP19, PHLDB2, RPL29, RCN3, LTB, A2M, VPREB3, PAG1, KLF9, CCL28, ATP6AP2, FCGR2B, CAP1, CD79A, CTSG, ZCCHC24, GPX4, GOLGB1, KLRC1, BGN, CYBRD1, RIPK2, CXCR2, RNASE1, PTPN22, CD3E, SPATS2L, RNF24, ATP1B3, RPLP2, GASK1B, HBEGF, EFNA1, PYHIN1, MYO10, PDLIM3, TPM3, GNB4, TFF2, SREBF1, CCRL2, PTK2, NREP, MT2A, JCAD, GFPT1, P2RY13, SMCHD1, S100A6, MSN, TPM4, GNAQ, NET1, TCF4, OR51E1, MAFF, BCL3, RPL18A, MARCKS, RPL6, RPL9, UBE2S, PMP22, NLRP3, GPX8, MSLN, NFIA, EDF1, CD86, GSPT1, PPP1R14A, ZFYVE16, TRIM31, RNF130, TIMP1, MISP, CTSL, TNFAIP3, AIF1, MGP, HIF1A, NFKBID, ITGB1, LIMS1, RPS3, BCL6B, NCF4, ITGA6, THBS1, DRAM1, MMP11, DGAT1, COL14A1, AFAP1L1, RPS27A, IGFBP5, ZFP36, FOSL2, CTSE, TGFB1, PRR13, PTPRB, SLC25A6, VASP, MFAP2, IDH1, PIK3C2A, SLC7A2, CPM, MCTP2, RHOC, SLPI, CSF3R, IRS2, YWHAE, PIK3C2G, VSIG4, MAFB, TMTC1, USP10, GBP1, SLC16A10, TRIM2, LMNB1, SPINK1, LDB2, SLC25A5, BCAT1, CD83, ETF1, GAPDH, GZMB, TSPAN7, CDCP1, ACTN4, ALPL, CAV1, SH3BP5, TRNP1, TNS2, IFIT3, RIPOR2, GPX3, CAMK4, GPSM3, GK, SSPN, CAPN8, CDH5, PLAAT3, C12orf75, COX4I2, ABCC3, LHFPL2, SFN, ABCA1, CTNND1, NUCKS1, BEX3, TCN2, SLC12A2, BCL11B, JUND, SAMD3, EIF3E, LIMD2, CCDC80, ABTB1, STEAP2, NCOA1, SDCBP, SAP18, ICAM2, ARHGAP18, CCL18, CD79B, TNS3, RPL37, HYAL2, CDC42SE2, IL3RA, CCNL1, CALU, PNRC1, COL11A1, SH3BGRL, MYCT1, COL3A1, POLR2L, ABHD17C, MT1E, ELOVL5, SELENON, BTK, TGFB1I1, SLC44A4, COL1A2, JMJD1C, TCF7, PCF11, GRN, RAMP3, CLIC2, RHOQ, IL2RG, OST4, RPS2, MYH14, KMT2E, CREM, APLP2, CYYR1, TFPI, TPSAB1, PBLD, SET, CD2AP, HES1, ADGRA2, PLEC, RNF19B, MUCL3, CAVIN2, ATP1A1, ACTR3, AFDN, TBCA, MCL1, C2CD4B, ABCC9, EMP3, RARA, EHD2, CCL3, OLR1, AKNA, FERMT1, MGAM, CCDC102B, MAPK1, CCT6A, EIF3K, TRAK1, NRBF2, YES1, COXFA4L2, CNIH1, NRP2, TRIM29, BASP1, CLEC14A, DENND5A, ETS2, PLS3, FLT1, CYCS, SOX4, LIPA, INSR, SDC2, CPVL, APOL6, GLUL, MSRB1, ADCYAP1, MEF2A, NTM, ADAM8, CTBS, NUAK1, LAMB3, CFLAR, OPTN, DNAJA1, LRP10, ACAP2, OGFRL1, S100A9, YME1L1, BLVRB, AFF3, NABP1, LIMS2, RPS15A, EPB41L2, FIBIN, PFKFB3, MUC5AC, FNBP4, LYN, PDK4, MXRA8, TEK, PIK3AP1, TXN, IFI6, EFHD2, DMXL2, ZNF331, MTUS1, SRSF7, HMGN1, HSPD1, GZMH, IL1R1, FER, CORO1A, EPN2, PTPRE, ECSCR, LAMB2, PIGR, CXCL10, RPS28, IFI44L, LAD1, PRKAR1A, PYGL, ACP5, RGS2, EEF2, PARVA, PALMD, EIF1AX, PRRX1, MATN2, ECE1, DEPP1, LITAF, ADAM9, RPL26, VNN2, LRRK2, MXRA7, LIPF, EMB, TMEM154, AHI1, TCEAL4, PMEPA1, RASGEF1B, MAP1LC3B, SYNPO2, EIF4G1, PPP1R12A, SLC8A1, RPS18, MAF, SULT1C2, SYT13, RPL18, FMNL2, IL33R, C1QC, ADA2, CLIC4, CTSW, LDLR, CLEC4A, IL1B, CYB5A, PGA3, SERPINH1, HPGDS, MT1M, KMT2A, HLA-DQA1, CXCL3, MFAP4, IRAG1, CCDC3, AHNAK, MAL2, SKAP2, CLDN18, ABL2, ATP2B1, SEMA3B, SBNO2, METAP2, ENPEP, NR4A2, TUBB6, JUNB, TSPAN18, SERPINE1, BRD2, FSIP2, APOC1, AAK1, CSF2RB, FRMD6, RUBCNL, ZFP36L2, LYPD6B, NFIX, TRIM25, DUSP2, SNAI1, IFI27, FAT1, MSRB3, RPS3A, RNF149, AKR1B10, GPR183, PRKACB, FBXL5, SFPQ, CXCL8, ADAMTS4, S100A4, ALOX5AP, PTAFR, OSTC, COL18A1, KCNE2, EPAS1, CNRIP1, FTH1, CKLF, WIPF1, LTBP1, RPL34, DNTTIP2, CDA, SEMA5A, DAPP1, ASPH, NFKB1, BRI3, FOSB, DPYSL3, RAB31, LAMA3, AHNAK2, MS4A7, ATP6AP1, TNFAIP2, THBD, NECTIN2, LOXL2, LGALS3BP, NCF1, LMAN1, NDRG1, RPL11, RPL8, SEM1, ADH1C, IL1RAP, CD37, ERRFI1, CTNNA1, DDX60L, TM4SF18, SMS, CYB5R3, FBLIM1, GOLM1, SPI1, EPCAM, MT-CO1, TET2, COXFA4L3, ZKSCAN1, SERPINB6, RNF43, ADAMTS1, EREG, RPL13A, NFIL3, SATB1, PTPRM, RPS27L, CYB5D1, CSF1, IER3, TNFRSF12A, PSAP, MT1H, NID2, IDO1, HTRA3, CD4, FBLN2, FBXO32, SDC4, GNA13, FNBP1, CAVIN1, SLC43A2, LLGL2, DUSP4, LMO4, NR1H3, EFEMP2, EEF1D, RASGRP3, FOS, TSC22D1, MMP14, TPPP3, RASSF5, TREM1, PLAC9, HLA-A, MUC1, FABP5, SNAI2, NSMCE1, FUS, SELENBP1, G3BP1, MAOB, RESF1, CSPG4, BTG1, ST13, SSB, YBX3, CLEC4E, CASP4, MT-ND5, TMEM47, RORA, MRC2, UQCRC1, SMYD3, LIMK2, MT-ND6, CSRNP1, C5AR1, RBM47, NOSTRIN, VAMP5, HNRNPA1, NCEH1, IFIT2, STOM, CD99, RNF152, RRBP1, SEC31A, TM9SF3, SLC12A6, TUBA4A, CHSY1, CTHRC1, ANP32A, SAA1, FHL1, ATM, PPIF, C11orf58, PA2G4, RPL5, SORBS1, IGSF6, ERBB3, ARHGAP26, CLEC2D, RPL7

Column: Table_3.xlsx-Sheet1-COLLAGEN
Caption: Abnormally Activated Signaling Pathways Identified by Cell Communication Analysis  Click here for additional data file
Genes (16): CDH1, CD6, CD46, MPZ, CHDH, TNF, MIF, F11R, ADGRE5, APP, ALCAM, NAMPT, ITGB2, CD99, AGRN, FN1
